Source: Rummagene, which extracts columns of genes from supplementary tables. Genes are given as human symbols even where the study used another organism, and not in the table's order.

Genes (60): TGFBR1, DDX31, DLC1, E2F5, KIT, ZIK1, OTX2, BRCA1, PHF2, SNCAIP, CCND2, IRS2, PTBP1, MYC, GLI2, TP53, RBMS3, PIK3C2B, GFI1, PIM1, MYCN, CDKN2A, KDM6A, PRDM6, KCNA1, CDK14, ELP1, CDKN2B, MDM4, PPM1D, PPP2R2B, TERT, AKT3, CCNE2, PIK3C2G, GPR87, EHMT1, DYNC2H1, GFI1B, ESRRG, CTNNB1, ACVR2B, SOX12, CDK6, SETD2, ACVR2A, PTCH1, IGF1R, MAP2K4, CDK4, KAT6A, SMYD4, ELF2, MYCL, PTEN, CD109, TNFRSF13B, TSC1, YAP1, LMO4
Column: noab178_suppl_supplementary_tables.xlsx-Supplementary_Table_4-Gene
Caption: cohort are consistent with previous studies of MB at diagnosis. Cohorts are summarized in **Supplementary Tables 1 and 2**  Click here for additional data file

Genes (71): FLNA, PTEN, ABCA2, RYR3, DDX3X, TCF4, ZIC1, TBR1, SUFU, ARID1A, OBSCN, GABRG1, APC, PTCH1, SETD2, LAMA2, ATM, CACNA1D, KMT2D, PIK3CA, GNAS, CREBBP, MUC16, NEB, KDM3B, EPHA7, SYNE1, BCOR, EP300, SMARCA4, MED12, PRKAR1A, SMO, NIN, CTNNB1, XPO1, GTF3C1, PALB2, DST, KIF26B, RYR2, TERT, ARID2, KDM6A, BRCA2, FMR1, KBTBD4, TRIM33, BRPF1, ADGRB3, FBXW7, KMT2C, RTTN, TP53, LDB1, GLI2, LHX1, USH2A, ZMYM3, ZMYM4, ABCA13, KANSL1, NBAS, ZFHX3, ALPK2, NOTCH1, GSE1, FAT1, CHD7, NOTCH2, GPR161
Column: noab178_suppl_supplementary_tables.xlsx-Supplementary_Table_5-Gene
Caption: cohort are consistent with previous studies of MB at diagnosis. Cohorts are summarized in **Supplementary Tables 1 and 2**  Click here for additional data file

Paper: PMC8730763
